Paper: PMC4922624
Source: Rummagene, which extracts columns of genes from supplementary tables. Genes are given as human symbols even where the study used another organism, and not in the table's order.

Column: pone.0157711.s012.csv--Associated_Gene_Name
Caption: Genomic positions of 44% of our CNVRs overlapped with 2,750 different genes (**S6 Table**)  Nelore CNVRs, which overlap annotated Bos taurus genes in the UMD_3.1 genome assembly.(CSV)  Click here for additional data file
Genes (1605): ABCA2 ABCA3 ABCB1 ABCB4 ABCC1 ABCC2 ABCC9 ABCD2 ABI3BP ABLIM1 ACAD8 ACHE ACOXL ACP2 ACR ACRBP ACSF2 ACSL5 ACTL8 ADA2 ADAM8 ADAMTS13 ADAMTS3 ADAP1 ADGRL2 ADGRL3 ADM2 ADORA2A ADPRHL1 ADRB1 ADSS1 ADSS2 AFDN AGL AGO2 AGPAT2 AGRN AGXT AHRR AIFM3 AJM1 AKAP1 AKNA AKT1 ALDH16A1 ALDH1L1 ALDH1L2 ALDH4A1 ALG1 ALG12 ALK ALKBH4 ALKBH8 ALX1 AMBRA1 AMDHD2 AMZ1 ANGPT1 ANGPTL5 ANKRD10 ANKRD13C ANKRD26 ANKS3 ANO1 ANO2 ANO3 ANTKMT ANXA13 AOAH AOX1 AP1B1 AP1S1 AP3B1 AP5Z1 APBB2 APOA4 APOBEC3A APOC3 APPBP2 ARAP2 ARFGAP2 ARFGEF1 ARHGAP15 ARHGAP29 ARHGAP39 ARHGAP44 ARHGDIG ARHGEF10 ARHGEF10L ARHGEF25 ARHGEF7 ARID2 ARL3 ARL8A ARPC1A ARSA ART1 ARVCF AS3MT ASB17 ASCC3 ASIC1 ASPG ASPNAT ATF7IP ATF7IP2 ATG101 ATG2B ATG4B ATL1 ATP11A ATP13A2 ATP2A1 ATP2C1 ATP4B ATP5F1D ATP5MJ ATP6V0C ATP6V1A ATP9B ATR ATXN10 AUH AXIN1 AXIN2 B3GAT1 B4GALNT1 B4GALNT4 BACE1 BAIAP2L1 BAIAP3 BANP BAZ2B BBOX1 BCKDHB BCR BHLHA15 BICC1 BIRC3 BLTP3B BLVRB BMAL2 BMI1 BOK BOLL BRAT1 BRD1 BRD8 BRD9 BRF1 BRI3 BRICD5 BRSK2 BTBD6 BTNL2 BUD31 C14orf180 C16orf54 C16orf89 C1QTNF8 C1R C22orf15 C22orf39 C2CD5 C8G CA1 CA10 CA13 CA5A CAB39L CABIN1 CACNA1C CACNA1H CACNA1I CACNA2D1 CACNA2D4 CADM2 CALCRL CALY CAMK4 CAPN10 CAPN15 CAPN5 CARD11 CARD9 CARF CARHSP1 CARMIL1 CASKIN1 CASP7 CATSPERE CBARP CBX6 CBX7 CCDC106 CCDC116 CCDC141 CCDC154 CCDC183 CCDC186 CCDC3 CCDC78 CCDC82 CCDC91 CCNF CCT6B CCT8L2 CD163L1 CD1A CD1D CD5L CDC42BPB CDC45 CDCA4 CDH10 CDH13 CDH18 CDHR5 CDK17 CDKL4 CDKN1C CDPF1 CDYL CELF1 CELSR1 CENPF CENPM CEP112 CEP290 CERK CERT1 CES5A CFAP46 CFAP54 CFAP69 CFH CHAD CHADL CHCHD10 CHCHD6 CHD4 CHID1 CHKA CHMP2A CHMP4C CHRM4 CHST12 CHST13 CHST2 CHTF18 CIAO3 CIITA CIMIP2A CIST1 CLBA1 CLCN7 CLDN15 CLDN5 CLDN9 CLEC16A CLEC2A CLEC5A CLIC3 CLIP2 CLPTM1L CLVS2 CLXN CNGA1 CNTLN CNTN1 CNTN5 CNTN6 CNTNAP4 COA5 COG2 COG5 COL11A1 COL14A1 COL18A1 COL3A1 COL4A2 COL5A2 COL6A1 COMMD3 COMT COPS9 COPZ1 CORO7 COX19 CPAMD8 CPE CPEB2 CPLANE2 CPNE4 CPNE7 CPNE8 CPSF4 CPT2 CRAMP1 CREG1 CRELD2 CRKL CROCC CRPPA CRY2 CSF2 CSMD3 CSNK1G3 CSPP1 CSTF3 CSTPP1 CTBP1 CTNNA2 CTNNA3 CTNNBL1 CTNND2 CTSS CUEDC1 CUL1 CUX1 CWF19L2 CXCL17 CYP17A1 CYP2C19 CYP2W1 CYTH3 D2HGDH DACT2 DAGLB DAZL DBR1 DCDC2 DCLRE1A DCP1B DCTN2 DCUN1D1 DCUN1D2 DCUN1D5 DDB2 DDT DDX10 DECR2 DEFB1 DENND2B DENND6B DEPTOR DERL3 DGAT1 DGAT2 DGCR2 DGCR6L DGKB DGKQ DGKZ DHRS12 DIAPH3 DIPK1B DIPK1C DLL1 DNAAF11 DNAAF5 DNAH11 DNAI4 DNAJA3 DNAJB14 DNAJB6 DNAJB8 DNAJC5B DNASE1L2 DNLZ DNM1L DOCK9 DOK5 DOK6 DOK7 DOP1A DOP1B DPH3 DPP10 DPPA2 DPY19L1 DPY30 DPYD DPYSL4 DRC11 DTHD1 DTX2 DTX3 DTX4 DTYMK DUSP8 DYM DYNC1LI1 DYNC2I1 DYNLT2 DZIP1 E2F3 E4F1 EAF2 EAPP ECHDC3 ECHS1 ECI1 ECT2 EDF1 EEF1D EEF2KMT EEFSEC EFCC1 EGFL7 EHBP1L1 EIF1 EIF3B EIF3E EIF4E3 EIF4H ELAC2 ELF3 ELFN1 ELFN2 ELN ELP4 EME2 EMILIN2 EML5 ENAH ENTPD2 ENTPD8 ENTR1 EPB41L1 EPB41L3 EPB41L4A EPC1 EPHA5 EPHA6 EPHB3 EPHB4 EPS8L2 EPYC ERCC4 ERCC5 ERFE ERMARD ERRFI1 ESPNL ESS2 ETAA1 ETNK1 EVI5 EXD3 EXO1 EXOC2 EXTL2 F10 F12 F2RL3 F7 FABP2 FAM117B FAM120B FAM13C FAM20C FAM234A FAM43A FANCI FANCL FAR1 FARP2 FAT3 FBLN1 FBRSL1 FBXL16 FBXL17 FBXL19 FBXO15 FBXO30 FBXO42 FBXW5 FER FGD4 FGD6 FGFR3 FGFRL1 FHIP2A FIS1 FIZ1 FLYWCH1 FLYWCH2 FMNL2 FOXA1 FOXF2 FOXH1 FOXK1 FOXN3 FOXO1 FPGT FRMD1 FRMD4A FUBP3 FUS FUT7 FUT8 FUT9 FYB1 GAD2 GAK GAL3ST2 GALC GALNT13 GALNT15 GALNTL6 GAS6 GATA2 GBP4 GBP6 GEMIN7 GET4 GFER GFUS GGT5 GIGYF1 GIMAP1 GIMAP4 GIMAP7 GIMAP8 GINS1 GLB1L2 GLB1L3 GLCCI1 GLDC GLDN GLIS2 GLRX3 GLUD1 GLYAT GMDS GNA12 GNAZ GNB1L GNB2 GNG13 GNPTG GOLIM4 GP1BB GPAM GPC5 GPER1 GPHN GPR132 GPR146 GPR22 GPR37L1 GPR84 GPRIN2 GPSM1 GPT GPX4 GRAMD4 GRB14 GRID2IP GRIFIN GRIK2 GRIN1 GRK1 GRM7 GRTP1 GRXCR1 GSC2 GSDMC GSDMD GSTT1 GTF2IRD1 GTF3C1 GTPBP10 GTSE1 GUCY1A2 GXYLT2 H2AC11 H2AZ1 H2BC21 H4C9 HABP2 HAGH HAGHL HAUS3 HAVCR2 HBM HBQ1 HCN1 HCRTR2 HDAC10 HDAC4 HDHD5 HDLBP HEATR1 HELZ HERC2 HES4 HFM1 HIC2 HINT1 HIRA HLA-DQB2 HLCS HLTF HMCN1 HMGCLL1 HNF4G HOXA1 HOXA10 HOXA2 HOXA3 HOXA4 HOXA5 HOXA6 HOXA7 HOXA9 HRAS HS3ST2 HS3ST5 HS3ST6 HSD17B4 HSF1 HSFY2 HSPA4L HTRA3 HTT HYCC1 IARS2 ICAM2 IDUA IFFO1 IFITM3 IFNAR1 IFNAR2 IFT140 IFT80 IGF2 IGFALS IGFLR1 IGFN1 IGLL1 IL10RB IL17RA IL17REL IL21R IL33 IL9R ILKAP INF2 ING1 ING4 ING5 INPP5A INPP5E INS INSC INSIG1 INTS1 IPO7 IPO8 IQCB1 IQCE IQCH IQCN IQSEC1 IRF7 ISG15 ITGA5 ITLN2 JAG2 JAKMIP3 JAML JARID2 JMJD8 JPH1 JRKL KAT2B KATNAL2 KBTBD4 KCNC1 KCND2 KCND3 KCNG2 KCNH2 KCNIP4 KCNK1 KCNK7 KCNT2 KCTD17 KCTD3 KCTD5 KDELR2 KDR KIAA0586 KIAA0825 KIAA0930 KIF16B KIF1A KIF21A KIF25 KIF26A KIF5A KIFAP3 KIFC2 KLC1 KLHDC7B KLHL22 KLHL42 KLRC1 KLRC2 KLRD1 KLRF2 KLRK1 KNDC1 KPNA4 KREMEN2 LAMA3 LAMC1 LAMP1 LARGE1 LAT LAT2 LCA5 LCN10 LCN12 LCN15 LCN8 LCNL1 LCORL LDLRAD3 LETM1 LFNG LGR6 LHFPL3 LHFPL6 LHPP LHX3 LIMK1 LIN37 LMBR1 LMF1 LMF2 LMNTD2 LMTK2 LPAR5 LPCAT1 LPCAT2 LRP1B LRP6 LRPAP1 LRRC14 LRRC24 LRRC26 LRRC27 LRRC56 LRRC7 LRRIQ1 LRRIQ3 LRRK2 LRRTM3 LSG1 LSP1 LUC7L LY6D LYNX1 LYPD2 LYZ LZTR1 MAB21L4 MACROD2 MAD1L1 MAFA MAFF MAFK MALRD1 MALT1 MAMDC4 MAN1B1 MAP2K5 MAP2K6 MAP3K11 MAP4K3 MAPK1 MAPK11 MAPK12 MAPK15 MAPK8IP1 MAPK8IP2 MAPK8IP3 MBP MCAT MCF2L MCRIP2 MDM2 MED15 MED21 METAP2 METRN METTL15 MFAP2 MGAM MGAT4C MGLL MGRN1 MICAL3 MICALL2 MIF MIOX MIPOL1 MKLN1 MKRN2OS MLC1 MLST8 MMD2 MMP11 MMP16 MMP20 MMRN1 MOB2 MOK MON2 MORF4L1 MOV10L1 MPG MPHOSPH8 MPZL2 MPZL3 MRE11 MRM2 MROH1 MROH6 MRPL13 MRPL23 MRPL28 MRPL3 MRPL40 MRPS34 MRTFB MSANTD1 MSH2 MSH4 MSLN MSMO1 MTA1 MTERF4 MTF2 MTG1 MTPN MUC15 MUC19 MUC3A MUC5B MXD4 MYH1 MYH15 MYH2 MYH4 MYH9 MYO5B MYO9B MZF1 NACC2 NANP NAP1L4 NAPRT NBEA NCAPG2 NCAPH2 NCOR2 NDOR1 NDST4 NDUFB10 NDUFS3 NECAP2 NEK5 NELFA NELFB NETO1 NEU4 NFATC1 NHERF2 NHLRC2 NHLRC4 NKD2 NME3 NME4 NME5 NMRAL1 NOM1 NOP2 NOTCH1 NOXA1 NOXO1 NPDC1 NPRL3 NPW NPY5R NR1H3 NR3C2 NR4A1 NR4A3 NR5A2 NRAP NRARP NRBP2 NRIP1 NRP2 NSD2 NSG1 NSMF NSUN5 NTHL1 NTN3 NTPCR NUBP2 NUDT1 NUDT14 NUDT16L1 NUP210 NUP50 NUP98 ODR4 OLFM1 OLFM3 OPN5 OR10A7 OR10P1 OR12D2 OR13D1 OR14A16 OR14C36 OR2A2 OR2AJ1 OR2AK2 OR2AP1 OR2L13 OR2M4 OR4C3 OR4C5 OR4K1 OR4K15 OR4P4 OR51A7 OR51G1 OR51L1 OR52B6 OR52N1 OR52N4 OR5A1 OR5AS1 OR5D13 OR5D14 OR5J2 OR5M11 OR5M3 OR6A2 OR6C1 OR6C75 OR6C76 OR8U3 OR9A4 OR9G1 ORAI2 OSBP OSBP2 OSBPL8 OSMR OSTN OTOG OTOR OXNAD1 P2RX3 PACS2 PACSIN2 PACSIN3 PAFAH1B1 PAFAH1B2 PAG1 PALM2AKAP2 PAM16 PANX2 PAOX PAPSS1 PAQR4 PARK7 PARN PARP10 PARVB PASK PAWR PCBP3 PCDH15 PCDHA11 PCDHA13 PCDHA3 PCDHA5 PCDHB10 PCDHB11 PCDHB14 PCDHB16 PCDHB5 PCDHB6 PCDHB7 PCDHGA2 PCDHGA3 PCDHGA5 PCDHGA7 PCDHGB2 PCDHGC3 PCIF1 PCNX3 PCSK7 PDAP1 PDCD1 PDE3B PDE5A PDGFA PDIA2 PDPK1 PDS5B PEX5L PFN3 PGAP6 PGP PGR PHACTR1 PHF10 PHF21B PHLDA2 PHPT1 PHRF1 PHYH PI4KA PIBF1 PICALM PIGG PIGQ PIH1D1 PIH1D2 PIK3C2G PIM3 PIP4K2C PKD1 PKDREJ PKHD1 PKMYT1 PKN2 PKP1 PKP2 PKP3 PLA2G5 PLAAT3 PLCL2 PLEC PLEKHS1 PLOD3 PLXNA1 PLXNB2 PMPCA PNPLA5 PNPLA7 POLDIP3 POLN POLR2J POLR3K POT1 POU6F2 PPARA PPFIA1 PPFIA2 PPIL2 PPL PPM1D PPM1F PPP1R12B PPP1R13B PPP1R16A PPP1R37 PPP1R3A PPP1R7 PPP2R5C PPP6R2 PRAME PRAP1 PRDM6 PRDM9 PRKAG2 PRKAR1A PRKAR1B PRKG1 PRKN PRODH PROSER2 PROZ PRPF8 PRR35 PRR5 PRSS21 PRSS22 PRSS27 PSENEN PSMC3 PSME4 PSMG3 PSMG4 PTGDS PTK2 PTK2B PTMA PTP4A3 PTPMT1 PTPN13 PTPN14 PTPN21 PTPN7 PTPRD PTPRG PTPRK PTPRN2 PTPRQ PTPRS PTPRT PTX4 PUF60 PVRIG PWWP2B PXDC1 PYCR3 QPRT QRFPR QSOX2 RAB11FIP3 RAB20 RAB26 RAB36 RAB3GAP2 RAB40C RAB6C RABEP2 RABL2B RABL6 RAC1 RADIL RAET1G RAI1 RANBP1 RANGAP1 RAP1B RAPSN RARA RASA3 RASL10A RASSF7 RBAK RBBP6 RBPMS RCC2 RD3L RDX RECQL4 REDIC1 REXO4 RFC2 RFTN1 RGS11 RHBDF1 RHBDF2 RHBDL1 RHOT2 RHOU RHPN1 RIMS2 RINT1 RLBP1 RMDN2 RNF151 RNF208 RNF213 RNF214 RNF224 RNF32 RNPEP RNPEPL1 RNPS1 RPL10L RPL13 RPL3 RPL3L RPN1 RPS2 RPS6KC1 RPUSD1 RRM1 RRP7A RSAD1 RSF1 RSPH14 RSRC1 RTN4R RTN4RL2 RTTN RUVBL1 RXRA SACK1H SAMSN1 SAPCD2 SARDH SATB1 SBF1 SBF2 SBK1 SCARF2 SCGN SCLY SCN2A SCN2B SCN3A SCO2 SCRIB SCRT1 SCUBE1 SDF2L1 SDHB SDK1 SEC16A SEC61A1 SEC62 SELENOO SEMA3C SENP6 SEPHS1 SERHL2 SERPINB4 SERPIND1 SERPINE1 SETD3 SETD4 SF3A3 SGCD SGIP1 SH2B2 SH2D4A SH3BP5 SH3RF1 SH3TC1 SHANK2 SHANK3 SHLD2 SHPRH SI SIDT2 SIGIRR SIL1 SIN3B SIRPB1 SIVA1 SLBP SLC10A6 SLC10A7 SLC12A7 SLC12A9 SLC15A2 SLC15A5 SLC16A1 SLC17A7 SLC17A8 SLC18A1 SLC22A15 SLC22A23 SLC24A2 SLC25A1 SLC25A31 SLC26A1 SLC27A5 SLC29A4 SLC2A13 SLC30A7 SLC33A2 SLC34A1 SLC34A3 SLC35F5 SLC37A1 SLC39A13 SLC39A8 SLC41A3 SLC43A3 SLC45A4 SLC4A10 SLC4A1AP SLC4A7 SLC60A1 SLC66A2 SLC67A1 SLC6A16 SLC6A18 SLC6A19 SLC6A3 SLC71A2 SLC8A1 SLC9C2 SLC9D1 SMARCB1 SMC1B SMC4 SMPD4 SMPDL3B SMTNL1 SMURF1 SNAPC4 SNCG SNED1 SNRNP25 SNRPB2 SNRPD3 SNX14 SNX29 SNX8 SORBS2 SOS1 SOX1 SOX5 SOX6 SOX8 SP4 SPAG6 SPAST SPATA21 SPATA7 SPEG SPG7 SPMIP3 SPN SPRN SPSB3 SREBF1 SREBF2 SRRT SSBP2 SSNA1 SSPN SSRP1 SSTR5 STATH STK11 STK25 STK32C STK33 STKLD1 STUB1 STXBP6 SUGCT SULF1 SUN1 SUPT3H SUSD2 SYNE2 SYNGR3 SYT10 SYT15 SYT2 SYT8 SZRD1 TAAR6 TAC1 TACC3 TAF2 TAFA5 TAGLN TALDO1 TANC1 TANGO2 TANK TAS2R10 TAS2R38 TBC1D22A TBC1D30 TBC1D5 TBCK TBL3 TBX2 TCF12 TDRD1 TDRD3 TDRD9 TECTB TEDC2 TEF TEKT1 TEKT4 TEKT5 TELO2 TENT4A TERT TET1 TEX29 TFDP1 TH THADA THAP4 THAP7 THBS2 THSD7A THSD7B THYN1 TIGD5 TIMM10 TIPE1 TLCD2 TLL1 TM7SF3 TMA7 TMED5 TMEM117 TMEM129 TMEM130 TMEM141 TMEM171 TMEM179 TMEM184A TMEM203 TMEM204 TMEM210 TMEM250 TMEM255B TMEM60 TMEM80 TMEM87B TMEM9 TMOD2 TMPRSS11F TMPRSS15 TMPRSS6 TMTC3 TNFRSF11A TNFRSF13C TNFRSF9 TNNI2 TNNT3 TNRC18 TOLLIP TOM1 TONSL TOP2B TOR4A TPPP TPR TPRN TPSAB1 TRA TRABD TRAF2 TRAF7 TRAPPC9 TRB TRD TRERF1 TRIM26 TRIM28 TRIM31 TRIM43 TRIM50 TRIM72 TRIP6 TRMT2A TRMU TRRAP TSC2 TSEN2 TSNARE1 TSPAN11 TSPAN19 TSPAN4 TSPAN8 TSPAN9 TSPO TSSK1B TSSK2 TTC29 TTC38 TTC7B TTLL1 TTLL12 TTLL7 TTLL8 TTYH3 TUBA3E TUBB4B TUBGCP2 TUBGCP3 TUBGCP6 TWF1 TXNRD2 U2AF1L4 U2AF2 UAP1L1 UBE2E2 UBE2I UBE2L3 UBE2M UBE3C UBN1 UFD1 UFSP1 UHRF2 UNCX UNKL UPB1 UPF2 UPK3B UQCC4 UROC1 USO1 USP15 USP25 USP33 USP37 USP42 USP44 USP6NL USP7 UVSSA VAPA VASN VAV2 VEZT VGF VIL1 VN1R4 VPREB1 VPREB3 VPS26B VSTM4 VTA1 VTI1A VWF WBP1L WDFY2 WDPCP WDR20 WDR24 WDR27 WDR5 WDR59 WDR81 WDR90 WFIKKN1 WIPI2 WNT10A WNT6 WNT7B WRN WWOX XRCC3 YAF2 YARS2 YDJC YPEL1 ZBTB49 ZC3H11D ZC3H12C ZC3H14 ZC3H3 ZC3H6 ZC3H7B ZCCHC7 ZDHHC17 ZDHHC6 ZDHHC8 ZFAND2A ZFTRAF1 ZFYVE21 ZFYVE28 ZFYVE9 ZNF114 ZNF12 ZNF205 ZNF213 ZNF217 ZNF236 ZNF296 ZNF304 ZNF333 ZNF335 ZNF358 ZNF385A ZNF500 ZNF511 ZNF521 ZNF567 ZNF580 ZNF581 ZNF598 ZNF638 ZNF70 ZNF707 ZNF74 ZNF772 ZNF784 ZNHIT1 ZNHIT3 ZNRF2 ZRANB3 ZSCAN18 ZXDC
